Paper: PMC6291343
Source: Rummagene, which extracts columns of genes from supplementary tables. Genes are given as human symbols even where the study used another organism, and not in the table's order.

Column: v1.xml-TABLE_2-GENESYMBOL
Genes (15): CDH1, ECM1, EIF1B, FXR1, HTR2B, ID2, LMCD1, LTA4H, MRPS21, MTUS1, RAB31, RBM23, ROBO1, SAP130, SATB1
